Gene lists read by software from the paper's tables and supplementary files (Rummagene). Names were converted to human gene symbols, whatever the organism studied; row order is not kept.

Genes (14): CTLA4 FOS FYRD1 INPP5D IRF2BP2 JARID2 MITF RICTOR SMAD2 SMAD5 SOCS1 SPI1 TAB2 TBK1
Column: ijms-20-03562.nxml--Target_Gene
Caption: potential target genes of miR-155-5p. The potential target genes of miR-155-5p were shown in **Table 1**  The potential target genes of miR-155-5pTBK1SOCS1SHIP1TAB2MyD88MITFRICTORTBRG1JARID2C/EBPβPU.1FOSIRF2BP2SMAD2SMAD5CTLA-4

Paper: PMC6678911
